Paper: PMC6916755
Gene lists read by software from the paper's tables and supplementary files (Rummagene). Names were converted to human gene symbols, whatever the organism studied; row order is not kept.

Column: oncotarget-10-6934.nxml--Name
Caption: log2 fold changes below 0.5 (Figure 1D). However, there were several substantially reduced phosphosites (**Table 1**)  Top 30 reduced CDK9 substrates, ranked by log2(fold-change)FUNDC2U2SURPNFATC2LBRSRSF9MARCKSL1C18orf25PDCD4NCBP1BCLAF1STX7TRIM28MED1RHBDF2RPS6KA1WDCPRANBP2YBX1SRRM2MIER1ACLYSCAF11LAS1LPRRC2ASMARCA4CCDC86DNAJC2EIF4BFNBP1
Genes (29): RPS6KA1, WDCP, RANBP2, MARCKSL1, FUNDC2, STX7, PRRC2A, SRRM2, CCDC86, BCLAF1, MIER1, MED1, LAS1L, FNBP1, U2SURP, ACLY, ARK2N, SCAF11, LBR, NCBP1, SRSF9, NFATC2, TRIM28, SMARCA4, YBX1, RHBDF2, DNAJC2, PDCD4, EIF4B
